Paper: PMC6993440
Source: Rummagene, which extracts columns of genes from supplementary tables. Genes are given as human symbols even where the study used another organism, and not in the table's order.

Column: 12864_2020_6526_MOESM1_ESM.xlsx-Table_S1-Unnamed_3
Caption: 356 gene, were observed between HC and MC libraries (P < 0.05), of which 6**1**  Additional file 1: Table S1. Summary of the differentially methylated genes in the two libraries. A total of 494 DMRs including 61 up-methylated genes and 433 down-methylated genes were identified in the healthy and mastitic groups. Table S2. Summary of the differentially methylated genes harboring in the QTLs associated with clinical mastitis, somatic cell count and somatic. Table S3. Summary of the differentially methylated miRNAs in the two libraries. A total of 26 differentially methylated miRNAs including 8 up-methylated miRNAs and 18 down-methylated miRNAs were identified in the healthy and mastitic groups. Table S4. Summary of the differentially expressed genes in the two groups. A total of 1339 DEGs including 1094 up-regulated genes and 245 down-regulated genes were identified in the healthy and mastitic groups. Table S5. Summary of differentially methylated and expressed genes in the RRBS and RNA-seq sequencing. Table S6. The primers used for BSP and qPCR
Genes (354): AACS, AARS2, ABCF2, ABHD12, ACAP2, ACMSD, ACSBG1, ACTN1, ACVR2A, ADAMTS2, ADCY7, ADCYAP1R1, ADGRG7, ADGRL3, AEBP2, AGO2, AGTR1, AGXT, AHCYL2, AIRIM, ALG5, ALOX5, ARHGAP15, ARMCX2, ARSL, ASB4, ASB9, ASIC2, ATF1, ATG16L1, ATP13A3, ATP1B3, ATP6V1H, BANP, BARHL2, BNIP2, BSDC1, BSPRY, BTBD8, C1orf87, C8orf34, CAMK2A, CAND1, CAPN7, CASQ2, CCDC39, CCDC83, CCNL1, CD163, CD2AP, CD38, CD47, CD5L, CD96, CDK5RAP2, CENPI, CEP135, CERS6, CHCHD6, CHST9, CITED2, CKAP2, CLASP2, CLCN4, CLDN1, CLDN16, CLDND1, CLK4, CNNM1, COL18A1, COL6A2, COP1, CPNE5, CPS1, CRHR2, CRTC1, CRYBG2, CSNK1A1, CSNK1D, CXADR, DCAF17, DCTN1, DDX17, DENND1A, DEPTOR, DMAP1, DMRT1, DNAAF9, DNAI3, DNAJC13, DNAJC24, DNAJC27, DNM1, DNM3, DOCK10, DOCK6, DPH3, DPP10, DRAM2, DRC11, DRC9, DYNC1I1, DYNC1I2, DYNLT5, ECE2, ECT2, EPB41L4A, EPC1, EPHA2, EPHA3, ERC1, ERO1B, ETFA, ETV5, EXT2, FAIM, FAM107B, FBXL2, FBXO15, FBXO36, FDX1, FEZF1, FGF12, FMNL2, FNDC3B, FOCAD, FOXJ2, FTO, FZD3, GALNT16, GFM1, GHSR, GLOD4, GMPS, GOLIM4, GOLPH3L, GPA33, GPC3, GPHRA, GPR19, GRK3, GRK7, H1-8, HCCS, HCLS1, HDHD5, HERC5, HNRNPA1, HNRNPA3, HNRNPR, HPS3, HSD17B4, HSD17B7, IDE, IFNAR2, IFNLR1, IFT54, IGFBP7, IKZF1, IL1RAP, IL23R, IL6R, IMMT, ING3, INO80D, ITCH, ITFG1, ITGA6, ITGA9, ITGB8, KANSL2, KCNN2, KCTD1, KDR, KIF24, KIRREL3, LGR4, LGSN, LPCAT2, MANSC1, MAP1B, MAP2K5, METTL21A, METTL5, METTL6, MFAP2, MKNK2, MNMIP1, MTBP, MTERF4, MTMR1, MUTYH, MYOT, MYOZ2, NCAN, NCF4, NDUFB5, NFIA, NFYC, NPEPPS, NRF1, NSMCE2, NUP155, NXF3, NXPE3, ODR4, OOEP, OTUD4, OXSR1, P2RY14, PACRG, PAFAH2, PAK6, PARP9, PBK, PCBP3, PCDH1, PCSK2, PDK1, PDXDC1, PDXK, PEF1, PEX5L, PHF12, PI4K2B, PIGP, PKD2, PLA2G2F, PLEKHA2, PLEKHM3, PLSCR1, PLXDC2, PMEPA1, POLR1A, POLR2M, PRDX4, PRKAA2, PRPS2, PTPN2, PTPRK, PTPRR, PTPRU, PTX3, PYROXD1, RAB37, RALB, RALGPS1, RAP1GDS1, RAPGEF1, RBPJ, RCSD1, REEP4, REXO5, RHBG, RMND1, RNF115, RNF121, RNF13, ROBO1, ROCK2, RPA2, RSRC1, RTKN2, RUFY3, S1PR1, SACM1L, SAP30BP, SATB1, SCLY, SCNN1A, SCYL2, SEL1L, SERPINI1, SGCD, SGSM3, SH3BGR, SIPA1L2, SIRPB1, SKIL, SLAIN2, SLC17A8, SLC25A14, SLC25A21, SLC25A24, SLC27A2, SLC30A2, SLC39A12, SLC40A1, SLC4A2, SLC4A4, SLC66A1, SLC6A9, SLCO2A1, SMARCA2, SMG7, SMTNL2, SNX14, SPECC1L, SPON2, SPRED1, SRSF11, SSBP3, ST7L, STK36, STK39, STX11, STXBP1, SYNE2, SYNJ1, SYPL2, TAB2, TBC1D5, TBL1XR1, TENT2, TFDP2, TFF3, TIPRL, TMEM108, TMEM185A, TMEM263, TMEM41A, TMEM63A, TMOD2, TMPRSS2, TMPRSS3, TMX4, TNIP1, TNPO3, TNXB, TRAPPC10, TRIB2, TRIP12, TRNAU1AP, TSPAN13, TTBK2, TTC21B, TXNRD2, UBE2Q2, UBLCP1, UBXN8, UGT1A1, UNC5D, URB1, USE1, USP13, VAC14, VTA1, WASF2, WWOX, XRCC5, XRN2, YEATS2, ZBTB40, ZNF148

Column: 12864_2020_6526_MOESM1_ESM.xlsx-Table_S4-Unnamed_1
Genes (1267): A2M, ABCA3, ABCA9, ABCG1, ABHD12, ABHD5, ACAA1, ACAD8, ACOT7, ACRBP, ACSL6, ACSS2, ACTC1, ACTN1, ACTN4, ACVR1, ACVR1B, ADAM11, ADAM19, ADAM28, ADAM8, ADAMDEC1, ADAMTS2, ADAP1, ADARB1, ADGRE1, ADGRF1, ADGRG1, ADGRG3, ADGRG5, AFF3, AGBL3, AGPAT2, AGTRAP, AHI1, AK1, AK8, AKTIP, ALDH2, ALDH3B1, ALDOA, ALDOC, ALG9, ALOX5, ALOX5AP, ALPK2, ALPL, AMN, AMPD3, ANK1, ANKRD2, ANO10, ANPEP, ANXA1, ANXA2, ANXA4, ANXA5, AOC3, AP1M2, AP1S2, AP2A1, AP2M1, AP2S1, AP5B1, APH1B, APOBEC3A, APOBR, APP, ARAP1, AREG, ARHGAP24, ARHGAP29, ARHGEF11, ARL2, ARL4A, ARL5C, ARRB2, ARSG, ART5, ARVCF, ASAP1, ASPH, ASRGL1, ASS1, ATG14, ATG3, ATOX1, ATP12A, ATP1B3, ATP5IF1, ATP6AP1, ATP6V0A1, ATP6V0A4, ATP6V0C, ATP6V0D1, ATP6V0E1, ATP6V1F, ATP8B4, ATP9A, ATRAID, B3GNT3, B3GNT7, B4GALT6, BAG1, BATF3, BBS9, BCAR3, BCL11A, BCL2A1, BCL2L1, BCL2L15, BCL6, BCL9, BFSP2, BGN, BHLHA15, BHLHE40, BHLHE41, BLVRA, BLVRB, BMX, BNIP3L, BOLA2B, BPI, BRDT, BRI3, BRK1, BST1, BTN2A2, C1QA, C1QB, C1QC, C1QTNF12, C1RL, C2CD2L, C5AR1, CA4, CABLES1, CACNA1B, CALD1, CALM3, CAMK1, CAMK2N1, CAMKK1, CAP1, CAPG, CAPN2, CAPN3, CAPN5, CAPNS1, CARD10, CARD9, CATIP, CAVIN3, CBR3, CBY1, CCDC136, CCDC152, CCDC181, CCDC69, CCL16, CCL3, CCL4, CCNJL, CCPG1, CCR1, CCR3, CCR8, CCSER1, CD101, CD14, CD163, CD177, CD180, CD19, CD36, CD38, CD40, CD44, CD68, CD79B, CD83, CD84, CD9, CD99, CDA, CDC42EP3, CDH17, CDKN1A, CDKN2D, CDR2, CEBPE, CECR2, CEMIP, CENPM, CERS4, CFB, CFP, CFTR, CHCHD7, CHI3L1, CHMP1A, CHMP2A, CITED2, CKAP4, CLCF1, CLEC12A, CLEC1A, CLEC1B, CLEC3B, CLEC4A, CLEC4D, CLEC4E, CLEC5A, CLIC4, CLIC5, CLIP2, CLMN, CLTB, CLU, CMPK2, CMTM8, CNDP2, CNKSR3, CNPY3, COL14A1, COL1A2, COMMD6, COP1, COPE, COQ10B, COX7A2, COXFA4, CPA3, CPNE2, CPXM2, CR2, CREG1, CRIM1, CRISPLD2, CRLF2, CROT, CRTAM, CRTAP, CRYAB, CRYM, CSF1, CSF2RA, CSRNP2, CST3, CTNNA1, CTNS, CTSD, CTSF, CTSH, CTTNBP2, CUX1, CX3CR1, CXCL10, CXCL5, CXCR2, CXXC5, CYB5R1, CYB5R2, CYB5R3, CYBRD1, CYP27A1, CYP2J2, CYSTM1, DAB2, DAD1, DAGLA, DAGLB, DAPK2, DCBLD1, DDAH2, DEDD2, DEF8, DEFB1, DEFB4A, DENND11, DENND2B, DENND5B, DEPTOR, DEXI, DGAT2, DGKG, DHRS12, DHRS3, DHRS7, DHRS9, DIRAS2, DLC1, DMBT1, DNAH9, DNASE1L1, DOCK5, DOCK6, DOCK7, DOK3, DPAGT1, DPF2, DPY19L3, DPYD, DSTN, DTX4, DUSP1, DUSP10, DUSP2, DUSP23, DYNLL1, DYNLRB1, DYNLT1, DYSF, E2F2, EBF1, EBI3, ECM1, EDEM2, EFEMP1, EFHD1, EFNA2, EGLN3, EGR1, EGR3, EHD1, EHD2, EHD3, EIF4E3, EIF4EBP1, ELANE, ELN, EMB, EMC3, EML2, ENDOD1, ENPP2, ENTPD1, ENTREP1, ENY2, EPB42, EPHX1, EPHX3, EPHX4, EPN3, ERBB2, ERCC6L, EREG, ESYT3, ETHE1, ETS2, EVI5L, EXD1, EXOC3L2, F11R, F13A1, F2RL3, F5, FABP6, FADS2, FAH, FAM135A, FAM167B, FAM178B, FAR2, FASLG, FAT1, FBXO15, FBXW5, FCAR, FCER1A, FCER1G, FCGR1A, FCGR2C, FCGRT, FCN1, FCRL5, FERMT3, FES, FFAR2, FGD6, FGF9, FGFRL1, FGL2, FGR, FHIP1B, FHL1, FHL3, FKBP11, FKBP1A, FKBP2, FKBP8, FLOT2, FOLR1, FOLR2, FOS, FOSL2, FOXRED1, FSTL1, FSTL3, FTL, FUCA1, FUT4, FUT7, FXYD3, G0S2, G6PD, GAB2, GABARAP, GABARAPL2, GADD45A, GADD45G, GALM, GALR1, GAPDH, GAPT, GAS1, GAS2L1, GATA1, GATA2, GATA6, GCA, GDI1, GEM, GGA1, GGH, GGT1, GGT5, GJB2, GK, GLIPR1, GLRX, GLT1D1, GM2A, GMFG, GMIP, GMPR, GNA11, GNAZ, GNG11, GNG4, GNG7, GP1BA, GP5, GP6, GPAT4, GPR108, GPR155, GPR160, GPR84, GPT2, GPX3, GRAP2, GREB1, GRHL1, GRN, GSDMA, GSKIP, GSN, GSR, GSS, GSTM1, GTF2IRD2, GXYLT2, GYG1, GYS1, GZMB, H1-2, H2AC21, H2AJ, H2BC21, HAAO, HABP4, HACD4, HAL, HBE1, HBEGF, HCK, HDAC11, HDAC9, HDHD3, HEBP1, HEG1, HES4, HEXIM2, HFE, HIC1, HIP1, HIVEP1, HIVEP3, HK1, HK3, HLX, HM13, HMGN5, HMOX1, HMOX2, HNMT, HOMER3, HP, HPCAL1, HPSE, HRH4, HS3ST6, HSBP1, HSD17B11, HSD17B12, HSD17B3, HSD3B7, HSF2BP, HSPA12B, HSPB1, HSPB2, HSPB6, HTATIP2, HTR7, ICA1, ID3, IDH1, IDO1, IER3IP1, IFFO1, IFI27, IFI44, IFIT1, IFIT2, IFIT3, IFITM3, IFT57, IFT74, IGBP1, IGDCC3, IGF1R, IGSF6, IGSF8, IL12B, IL12RB2, IL15RA, IL17RC, IL17RD, IL17RE, IL18, IL18RAP, IL1A, IL1R2, IL1RAP, IL1RN, IL4I1, IL6R, ILDR1, ILK, IPCEF1, IRAG1, ISCA1, ISCU, ISG20, ITGA2B, ITPR1, ITSN1, JAGN1, JAM3, JAML, JCAD, JUP, KAT2B, KCNK10, KCNK13, KCNK17, KCNMB1, KCNT1, KCP, KDELR1, KHK, KIAA0513, KIF1B, KIFC3, KIT, KLHDC8A, KLHL7, KLHL8, KLRB1, KLRF2, KREMEN1, KRT24, KRT25, KRT72, LAMTOR1, LARGE1, LCN2, LDAF1, LDHA, LDHB, LDLR, LDLRAD3, LGALS3, LGALS3BP, LGALS9, LGR4, LGR6, LIF, LILRA4, LIMD1, LIMK1, LIMK2, LIPE, LITAF, LMNA, LMTK1, LONRF3, LPAR5, LPCAT2, LRATD1, LRFN1, LRRC28, LRRC63, LRRC71, LSM10, LTA4H, LTBP1, LTBR, LTC4S, LTF, LY6G6C, LY6G6F, LYPD3, LYPD6, LYSMD3, LYZ, LZTS2, MACROD1, MAEA, MAF1, MAG, MAGED2, MANSC1, MAOA, MAP1LC3A, MAP2, MAP2K1, MAP2K2, MAP3K8, MAP4K3, MAPK1, MAPK13, MAPK14, MAPRE2, MAPRE3, MARCHF2, MARCKS, MB21D2, MBOAT7, MCFD2, MCTP1, MCTP2, MCU, ME1, MED11, MEGF9, MEIS1, MET, MFF, MFGE8, MFSD2B, MGAM, MGST1, MINDY1, MINDY2, MINDY3, MIOS, MKRN1, MLC1, MMP2, MMP28, MMP8, MMP9, MOCS1, MORN4, MPL, MPO, MPP1, MPV17L, MRC1, MRPS6, MS4A1, MS4A8, MSR1, MSRA, MTARC1, MTSS2, MTUS1, MVP, MX1, MX2, MXD1, MXRA5, MYADM, MYBPC2, MYBPH, MYD88, MYH14, MYH3, MYL11, MYL12A, MYL6, MYL9, MYLIP, MYLK, MYO1E, MYO1F, MYO5C, NACC2, NAGA, NAP1L1, NAPRT, NAV3, NCF1, NCF2, NCF4, NCKAP1, NCLN, NCR1, NCS1, NDRG1, NDRG4, NDUFA11, NDUFA2, NEB, NEDD4, NEDD8, NEK6, NFAM1, NFE2, NFIL3, NFKBID, NHERF1, NIBAN1, NIBAN3, NLRC4, NLRP1, NLRP12, NLRX1, NME6, NOD2, NOL3, NOP10, NOS1AP, NOX5, NPPA, NPTX1, NR4A1, NR4A2, NR4A3, NRG1, NRGN, NRIP3, NRP2, NT5C3A, NT5DC1, NUDT14, NUDT7, NUMBL, NUP42, NXPE3, NYX, OAF, OAZ1, OCIAD2, OCSTAMP, OGFRL1, OLFM1, OLFM4, ORM1, OSBPL2, OSCAR, OSCP1, OSM, OTULINL, P2RX1, P2RX4, P3H3, P4HA1, P4HB, PACSIN1, PADI3, PADI4, PAK6, PALM2AKAP2, PALM3, PAM, PAPLN, PAPSS1, PAPSS2, PAQR4, PAQR7, PARD3, PARM1, PARP3, PAX5, PAX8, PCK2, PCMT1, PCTP, PDE3A, PDGFD, PDK3, PDK4, PDLIM1, PDLIM7, PDZD11, PDZK1IP1, PEF1, PELI2, PF4, PFKFB3, PFKFB4, PFN2, PGA5, PGAM1, PGAP6, PGD, PGGHG, PGK1, PGLYRP1, PGLYRP2, PGRMC1, PHKA2, PHLDB3, PIK3C2B, PILRA, PIP4K2A, PIP4P2, PIP5K1B, PIP5KL1, PIR, PKM, PLA2G4A, PLA2G7, PLAUR, PLB1, PLBD1, PLBD2, PLCD1, PLD3, PLD4, PLEKHB1, PLEKHD1, PLEKHO1, PLIN3, PLK2, PLOD1, PLP2, PLSCR1, PLXNB1, PLXNB2, PLXNB3, PNPLA2, PODXL2, POLR2D, POP5, POP7, POR, PPARG, PPARGC1B, PPBP, PPIF, PPM1N, PPP1R14A, PPP1R1B, PPP1R3B, PRAM1, PRCD, PRDX5, PRDX6, PRELID1, PRG3, PRKAG2, PROCR, PROK2, PROS1, PROX1, PRPF38A, PRTN3, PRXL2A, PTAFR, PTCH1, PTGS1, PTGS2, PTP4A3, PTPN5, PTPRG, PTX3, PXMP2, PYCARD, PYGB, PYGL, PYGM, QPCTL, QSOX1, R3HDM4, RAB11B, RAB11FIP5, RAB13, RAB20, RAB27A, RAB31, RAB32, RAB3D, RAB3IP, RAB44, RABGEF1, RABL3, RAC1, RALB, RAMP2, RAMP3, RAP1GAP, RARG, RASA4, RASGRP3, RASGRP4, RBKS, RBM11, RBM47, RBP4, RBPMS, RBPMS2, RD3, REEP2, RELL1, RETN, REXO2, RFESD, RGS1, RGS10, RGS16, RGS18, RGS2, RGS20, RHBDF1, RHOB, RHOBTB1, RHOG, RHOQ, RIBC1, RIDA, RIGI, RILPL2, RMND5B, RNASE13, RNASE6, RNASEK, RND1, RND2, RNF10, RNF130, RNF144A, RNF144B, RNF149, RNF217, RNF24, RNF5, RNPEPL1, ROGDI, RPL8, RPTOR, RRAGD, RSAD2, RSU1, RTL8C, RTN2, RUBCNL, RUNX1T1, S100A1, S100A11, S100A12, S100A7, S100A8, S100A9, S100B, S1PR5, SAMD8, SAP30, SCARB1, SCARB2, SCN1B, SCN3A, SCP2, SDC4, SDCBP, SDS, SEC14L5, SEC62, SEL1L3, SELENBP1, SELENON, SELL, SELP, SELPLG, SEMA3C, SEMA6C, SERF2, SERINC2, SERPINB1, SERPINB2, SERPINB8, SERPINE1, SERPINI1, SERTAD1, SESTD1, SFN, SFT2D1, SGSH, SH2D2A, SH3BGRL, SH3GL3, SH3PXD2B, SH3RF1, SHISA5, SIGLEC10, SIGLEC12, SIRPB1, SIRT1, SKAP2, SLA2, SLC11A1, SLC13A3, SLC13A5, SLC15A3, SLC16A12, SLC16A3, SLC16A5, SLC1A5, SLC22A23, SLC22A4, SLC24A3, SLC25A17, SLC25A33, SLC25A43, SLC26A6, SLC26A8, SLC28A3, SLC2A1, SLC31A2, SLC35E4, SLC38A12, SLC40A1, SLC45A4, SLC66A2, SLC67A1, SLC6A9, SLC7A10, SLC8A1, SLC8B1, SLC9A5, SLC9A7, SLC9A9, SLC9B2, SLCO4C1, SMIM7, SMOX, SMPD1, SMPDL3A, SMTN, SNCB, SNTA1, SNX15, SNX32, SOAT1, SOCS6, SOD2, SOD3, SORBS3, SORD, SORL1, SORT1, SOWAHD, SPARC, SPATA20, SPDEF, SPECC1, SPG21, SPI1, SPIB, SPIDR, SPRED2, SPSB2, SQOR, SRD5A3, SRGAP3, SRGN, SRPK3, SRXN1, ST3GAL3, ST6GALNAC6, ST7, ST8SIA1, STAB1, STAC2, STAT2, STEAP3, STEAP4, STK40, STMP1, STOM, STRIP2, STX3, STXBP2, SUCNR1, SULT1A1, SULT1C4, SVBP, SYNJ2BP, SYT8, TAGLN2, TALDO1, TAMALIN, TARM1, TARS1, TBC1D2, TBX21, TBXAS1, TCF4, TCN1, TCN2, TCOF1, TDRD10, TEAD3, TEX12, TFDP2, TFF2, TGFA, TGFB1, TGFB1I1, TGFBI, TGIF2, TGM2, TGM3, THY1, TIMP1, TIMP2, TIPE2, TKT, TLCD1, TLR10, TLR4, TLR7, TMA7, TMCC3, TMED3, TMEM120A, TMEM127, TMEM132A, TMEM140, TMEM141, TMEM144, TMEM14A, TMEM150B, TMEM164, TMEM205, TMEM219, TMEM229B, TMEM51, TMEM53, TMT1A, TNF, TNFAIP2, TNFAIP6, TNFRSF1A, TNFSF13, TNFSF13B, TNFSF14, TNFSF15, TNFSF9, TNS2, TOB2, TOM1, TOM1L1, TPCN2, TPM1, TPM4, TPPP3, TRAM2, TRAPPC1, TRAPPC4, TREM1, TREML1, TREML2, TRIB1, TRIM2, TRIM36, TRIM58, TRPM6, TRPV4, TSPAN17, TSPAN33, TSPAN7, TSPO, TSPYL5, TTC27, TTC7B, TUBA1A, TUBA1B, TUBA4A, TUBB4B, TUFT1, TUT4, TXNIP, TXNL4B, TXNRD3, TYROBP, UBA7, UBE2L6, UBL5, UBTD1, UBXN2A, UBXN8, UCHL1, UCP2, UNC13D, UNC93A, UPP1, UQCC5, UROD, USP13, USP35, UTP6, VASH1, VASP, VAT1L, VAV2, VCAN, VCL, VLDLR, VMP1, VNN1, VNN2, VPS18, VSTM1, VSTM4, VTCN1, VWA3B, WBP2, WDFY1, WDFY3, WDR1, WDR27, WDR83OS, WIPI1, WLS, XK, ZBTB1, ZBTB10, ZBTB20, ZBTB32, ZC3H6, ZCCHC13, ZDHHC2, ZFHX3, ZFYVE21, ZNF280C, ZNF282, ZNF385C, ZNF584, ZNF608, ZNF683, ZNF782, ZNF821

Column: 12864_2020_6526_MOESM1_ESM.xlsx-Table_S5-Unnamed_3; 12864_2020_6526_MOESM1_ESM.xlsx-Table_S5-Unnamed_12
Genes (29): ABHD12, ACTN1, ADAMTS2, ALOX5, ATP1B3, CD163, CD38, CITED2, COP1, DOCK6, FBXO15, IL1RAP, IL6R, LGR4, LPCAT2, MANSC1, NCF4, PAK6, PEF1, PLSCR1, PTX3, RALB, SERPINI1, SIRPB1, SLC40A1, SLC6A9, TFDP2, UBXN8, USP13

Column: 12864_2020_Article_6526.nxml--Gene_ID
Caption: genes were found in both RNA-seq and RRBS sequencing (Fig. 5 and Additional file **1**)  Differentially-methylated and -expressed genes associated with immune and inflammation responses in RRBS and RNA-seq sequencingABHD12CD163CD38CITED2IL6RLGR4NCF4PTX3RALBSLC40A1
Genes (10): ABHD12, CD163, CD38, CITED2, IL6R, LGR4, NCF4, PTX3, RALB, SLC40A1
